Paper: PMC3904450
Source: Rummagene, which extracts columns of genes from supplementary tables. Genes are given as human symbols even where the study used another organism, and not in the table's order.

Column: v1.xml-Table_6-Feature
Genes (6): F9, F5, F7, F2, F10, F11
